Paper: PMC4983423
Source: Rummagene, which extracts columns of genes from supplementary tables. Genes are given as human symbols even where the study used another organism, and not in the table's order.

Column: v1.xml-TABLE_II-AceView
Genes (14): VCAM1 ASPM RND1 ICAM1 TRAF1 AKAP9 ATRX EEA1 GOLGA8A NKTR CX3CL1 RESF1 ADAMTS4 CCDC88A

Column: v1.xml-TABLE_II-Ensembl
Genes (17): AKAP9 GOLGA8B RESF1 CENPE CHD9 CCDC88A GOLGA8A TRAF1 ANKRD12 ASPM ATRX NKTR VPS13A VCAM1 EEA1 RND1 ADAMTS4

Column: v1.xml-TABLE_II-H-InvDB
Genes (14): CENPE ATRX CHD9 VPS13A TRAF1 ADAMTS4 CX3CL1 ASPM SELE NKTR AKAP9 VCAM1 KCNN2 RND1

Column: v1.xml-TABLE_II-Vega
Genes (15): ASPM CX3CL1 CENPE NKTR SELE ANKRD12 ATRX TRAF1 VCAM1 GOLGA8A EEA1 RICTOR VPS13A AKAP9 RESF1

Column: v1.xml-TABLE_II-UCSC
Genes (14): TRAF1 ZNF117 ASPM ADAMTS4 CX3CL1 SELE NKTR VCAM1 EEA1 VPS13A AKAP9 CENPE CHD9 ATRX

Column: v1.xml-TABLE_II-RefSeq
Genes (16): ZNF117 VPS13A EEA1 ASPM ATRX CHD9 SELE GOLGA8A RICTOR ANKRD12 NKTR AKAP9 CCDC88A TRAF1 CX3CL1 CENPE
